Gene lists read by software from the paper's tables and supplementary files (Rummagene). Names were converted to human gene symbols, whatever the organism studied; row order is not kept.

Genes (1950): GNG12, CFAP73, PSMC5, ANXA5, MEX3A, SLTM, ETF1, ACTC1, CWC15, APRT, USP24, SNRPB, TARDBP, PLIN2, EGLN1, UBAP2, EPRS1, BKGD, ATP13A3, KLK7, DCP2, SMC2, PSMB3, SLC16A3, POR, SRSF6, COPG2, CLTC, EEF1A1, KRT85, DARS1, PABPC1L2A, PSMD1, TUBB3, SDR9C7, PACSIN2, GSTO1, ACTA1, PTGES3, ECH1, ATIC, PPIB, HP, DDX1, HINT2, RCC1, SAMM50, DRG1, SUCLG1, SERPINB2, TRIM71, CDH2, SMARCC1, GC, DDOST, RNMT, COX5A, ARCN1, ACP7, TPP2, LSM2, ELOVL1, ALOX12B, PHOX2B, CAP2, H1-10, VAPA, GLB1, PARP14, RPL27A, EIF4A2, YIF1A, WBP11, KRT39, SNRPA, AKAP8L, GLRX3, UBE2K, RPA1, PSMB5, GEMIN5, DKC1, TRAM1, PFDN1, HNRNPA1, MSI2, FIP1L1, SRRT, FUS, TUBA1C, HARS1, MYDGF, VDAC3, TSLIG3A, TXNL1, HRNR, LRRC40, CRB1, FARSA, ZYX, EI24, DIS3, RACK1, UBR4, MTAP, EFL1, MPDU1, EIF2S3, NEDD8, H1-5, CTNNBL1, GTF2I, RBM12, SOAT1, AGPS, GIGYF2, TUBB, ESD, HNRNPH3, SRSF10, TSFM, GNB1, PYGB, COX5B, FUBP3, KRT84, GOT1, HMGA2, M6PR, PARP9, KRT28, RPS3, PTDSS1, CPNE2, OSBP, CENPE, RCE1, ACTN4, HECTD1, PIR, CIP2A, KRT10, ALDH1A3, U2AF1L4, DCTN3, NUP160, HLA-A, PKP1, RBM8A, EIF5B, TOP2A, NDUFS1, PRDX3, SEPTIN2, FMR1, PDCD11, MACROH2A1, DDX17, ZG16B, OSTC, TRIM25, PRMT5, S100A16, KRT78, AGO2, DNAJC7, ADH5, STX7, IDH3A, LMNA, BSG, PFN1, ARHGDIA, AK1, LRPPRC, CASK, FARSB, COL6A3, APOA1, SESN2, NDRG2, SLC35B2, UCHL1, GRHPR, ETFB, PRPH, SLC25A5, RNPS1, PURB, NOP58, TIMM44, AP1G1, GRPEL1, ACSF2, RPS25, CAT, PTPRA, DHCR7, CST5, TJP2, URB1, SEC14L1, UFL1, RAB43, VKORC1L1, NUDT21, STRAP, CAGE1, NAPA, SEMG1, VASP, DLST, AGR2, LGALS3, RAB27A, KRT81, RAB14, SRSF11, PSMB4, PTBP1, ARHGAP5, YBX3, CSTF2, MIF, IDH1, OAT, HNRNPUL2, SUPV3L1, DDX6, KLHDC8A, NOP56, IMMT, ATAD3A, ACSL3, HNRNPF, DNM1L, IARS2, CLUH, CST6, HSPB1, SRSF1, U2SURP, PNPT1, RPL30, ELP1, SH3GL1, TCHH, DNAJB1, GOT2, ATP5MG, EIF2A, NLRX1, RPL4, CRISP3, PDAP1, LRRC15, CAST, STIP1, CST4, SQSTM1, PRDX1, CKB, RPL13A, GDA, SRRM1, PNP, CPSF7, EIF1AX, DUSP14, ATP6V0A1, MCM7, FLNC, DMRT1, SRPRA, HTT, TLN2, ACIN1, SMC3, ACP3, HELZ, MTCH2, ECI1, PRDX5, SERPINA9, AGO1, PNMA3, EEF1E1, CSK, RPS7, H1-3, NPLOC4, ANXA2, DHCR24, TPM3, NUP210, ATP5F1A, NOP2, EHD1, YIF1B, OSBPL8, GALK1, SRSF9, RHBDD2, PRSS3, RPS14, PHLDB2, PKP2, MCCC2, NPEPPS, MPO, SCGB1D1, ATP6V1A, PDLIM7, FLNB, RPS20, JCHAIN, SCD, DDX39B, SMC4, A2ML1, LORICRIN, SNW1, SMU1, PSMD2, LARP4B, ZNF207, CAPN7, ACTR1A, RDH12, NQO1, RPL17, ACP1, MYH9, PCK2, NUP205, CAPZB, EIF3A, MYBBP1A, COX4I1, GIPC1, RPS28, EIF3K, ILF2, MBNL1, KRT73, DCTN1, ACTB, SNU13, ZNFX1, SMS, JUP, CCT5, SLPI, TPR, HSPA8, VDAC1, EIF5, ARPC1A, PSMC2, THOC2, CTSD, GBA1, FOCAD, HMGB1, SERPINB3, ACTBL2, ENO1, MAGOH, CRABP2, KTN1, ZC3H18, EBP, AP3B1, ADSL, LYPLA1, PIGU, CHCHD3, AP3D1, MTHFD1L, DTYMK, COL1A1, ACOT9, KRT24, DDX27, ZC3H7B, YARS1, SUB1, DDX42, ARPC1B, ALDH1A1, RPL12, DCP1B, RPS21, RPS15A, ARPC5, VWA8, GEMIN4, HDHD5, KRT8, NDUFA8, GNB2, DDX46, PRPF6, EPPK1, LIN28B, PCCA, ARPC4, CCAR2, UPF2, NDC1, PTCD3, LMO7, SEH1L, RPS19, S100A7, ECM1, PELO, PZP, SSRP1, IMPDH2, DNAJA2, NIN, KRT9, RC3H2, NPM1, ERP44, HSD17B12, PEG10, RAB8B, PTPN11, CATSPERD, DDX18, ADD1, HNRNPD, SPCS3, CCT7, C8orf33, FGG, COPB2, ARHGAP35, STAM2, GTPBP1, SNX1, APMAP, SGCE, GGH, KRT6A, PSMB6, TMEM147, RPL27, LGALS7, HDAC6, DNMT1, PSMC4, RPL10A, RTRAF, MTPN, EIF4B, NSDHL, FADS2, LCP1, SLC37A4, YTHDF3, TRA2A, ELANE, PAK2, PURA, LMAN2, APOBEC3F, GSPT2, TCAF1, H1-0, MARF1, SPTAN1, SERPINB1, PSMD12, CTSB, DSP, SRSF5, ANKHD1, PDXDC1, COPA, PARK7, NDUFA13, LUC7L2, HSPA4, COL1A2, ELP3, NUP35, KRT18, PSMD6, KRT17, ACTR3, FAF2, CAMSAP3, KRT14, CCDC158, ACTR2, PUF60, TM9SF3, YIPF5, KRT4, VARS1, CPA4, SRPRB, AKR1A1, EIF3D, KLK6, PSMF1, ROCK2, GDPD3, FBLL1, RPL14, RPL13, TJP1, SEMG2, CALML3, PSAT1, UBXN4, STAT1, RAB7A, KRT40, SLC2A1, STAU1, MSMO1, RAB6A, TGM1, EIF2AK2, DHX57, HNRNPA0, XPO1, ATP5PB, ECPAS, CAP1, SMC1A, VPS36, SF3A2, SRP68, TUFM, PSMC3, RBM47, CAD, DSC3, RAB2A, PCM1, PCNA, SNRPB2, OPRPN, TFG, SEC13, TRMT112, GCN1, DBN1, CAPRIN1, SF1, SF3B1, PHGDH, PRKD3, CAPZA1, EEA1, EMG1, RPS29, VPS16, PKP3, TRIP4, ALDOA, TRIM26, TRMT10C, GSS, NUDT5, KRT19, EIF3F, CGN, CORO1C, GOLGB1, RAB1A, HNRNPM, OTUD4, CDHR3, HDAC2, CTSH, BOLA2, RPLP2, CHMP4B, PRDX4, LNPK, TNPO3, MYH6, RPL35A, GOLGA4, MDH2, DDX20, DDX47, ALDH18A1, ARG2, SRSF7, METAP1, KRT3, MCCC1, CDC37, NRAP, SMN1, TNPO1, YWHAQ, KNTC1, PGD, UBE2M, ARIH1, CMAS, PSMA2, SNRPE, RAB8A, KIF21A, CLU, FABP5, CYFIP1, AHNAK, SORD, HEPHL1, PAIP1, HNRNPA2B1, KRT36, CORO1A, TPP1, RPN2, RAB3GAP1, EIF3E, DYNC1LI1, PRPS1, TRIP10, SPECC1L, HMGB2, EFTUD2, AIFM1, BLVRA, NASP, DCTN2, SMG6, MTREX, KIF5C, AHSG, ERO1A, GSTP1, CTSA, MT-CO2, RPS2, HDLBP, GBF1, ARG1, RPL28, DHH, EIF4ENIF1, NOB1, EPS15L1, NCEH1, FGA, MTHFD1, TMPPE, EEF2, LUC7L3, HSD17B4, PLEKHA5, VKORC1, FKBP11, CKAP5, CLPX, PFDN2, SHMT2, CCT2, HELZ2, MAL2, DDX21, COG3, PPP2R1A, TMEM263, CHERP, TOMM34, PATL1, SEC23A, HNRNPH2, NSUN2, TOPBP1, EPS8L2, ECHS1, ISL1, CIRBP, TREX2, IQGAP1, ZC3HAV1, TPRG1, EDF1, PSMC6, LARS1, AFAP1L1, SOD1, EIF3M, MAP4, PTK2, MCM3, ASPRV1, SRSF3, COPS3, TRAP1, PRP4K, HNRNPA3, HSD17B10, CDC42, PRKDC, AP2A1, TXLNA, ARFGAP2, EDC4, POLDIP3, IARS1, NDUFS3, AP2B1, CST3, RAD50, TST, IPO4, GSR, CSPP1, TGM5, PSMB2, PPFIBP2, RPS6, RPL32, TOP3A, AIG1, DYNC1I2, PRKAR1A, HNRNPK, ACAA1, FDFT1, PPHLN1, CTSV, GDI1, RARS1, RPL9, SNRNP70, SLC35E1, SERPINB4, KLK10, PMPCA, AKR1C2, HM13, TBL2, SMG7, USP9X, COASY, PSMA3, LRRFIP2, EIF2S2, RPS18, NME1, AIMP2, CKAP2, CNN3, PQBP1, GLG1, HYOU1, MYO18A, ACSL4, SSR1, APOB, HADHB, TCP1, EIF3B, SYNCRIP, ERC1, HSP90B1, RPL24, KRT83, HNRNPR, RPL3, EIF4G1, FKBP4, MYL6, ATP6V1B2, SCYL1, ATP1B1, G3BP1, NUDC, YOD1, CIT, RBM12B, C3, SELENBP1, STMN1, CYC1, BPIFB2, TUBA4A, CALD1, VCP, NUTF2, CNN2, AMPD2, PHB1, ACACA, CCS, SON, ATP2A2, TXNRD1, TKT, NUP155, RBM25, IPO5, MAST4, ATP13A1, CORO1B, GFPT1, EIF3L, GOLT1B, SEC16A, VPS35, UQCR10, CSRP1, SURF4, ATP5ME, B2M, RFT1, CENPV, TAX1BP1, PLCG1, KPRP, SSR4, ADIPOQ, TFCP2, IDH2, CEP131, PGAM1, PKN2, LPCAT3, SEC24D, RPL18, DTD1, EEF1G, CS, CYB5R3, RAC1, G6PD, SERPINB12, AKR1C3, CARHSP1, SMG1, FKBP1A, EIF4G3, USP39, ATP1B3, RHOA, SELENOI, PDIA6, STRN3, SARNP, GRK2, AP1M1, PRPF19, TTF2, PPIF, EDC3, FDPS, CSTA, LDHC, RBBP7, GLO1, MT-ND5, SEPTIN11, CORO7, S100A14, H2AC21, LTF, RAN, RPS23, SEC61A1, EIF1, TMED7, KARS1, SFPQ, HAL, PCBP2, PDCD6IP, SMARCE1, NMT1, DHX15, AHCYL2, DIAPH1, MYH14, CALB1, RPL26, SPINK5, SUPT16H, SNRPC, LAP3, G3BP2, AAMP, FBL, S100A8, TOLLIP, ESYT1, TUT7, BPNT1, DHX30, PYCR2, RAB32, SEC24A, NCKAP5L, API5, RPS24, CTPS2, LRRC59, NACA, G6PC3, CNDP2, VPS26A, THOC6, PSMD5, CASP14, CDH16, FN1, TMPO, DCP1A, EIF3G, PPIH, RAB10, NXF1, SETD3, SNRPF, SPATS2L, AARS1, CNOT9, SPATS2, TRIM29, SNRPD1, SHMT1, GLS, ACADVL, KPNA3, APEX1, DLD, RPL5, BCAP31, MCM5, MTTP, EVPL, PCMT1, PIGR, XRN1, GORASP2, PPIA, KLC2, GGCT, TUBB2A, MYL11, VTA1, PREB, LIN7C, EIF3I, PRPF8, PPA1, TXN, GANAB, SCFD1, EWSR1, EXOSC3, TMED4, KRT82, EIF5A, PTPN1, APPL1, ABCD3, ISOC1, PSMD10, CAPG, MGST1, ERAP1, TAGLN2, CKAP4, RPS27, PEBP1, BLMH, HBS1L, MED14, SPRR2G, DDX5, CFL1, ATP12A, LAMA1, SERPINH1, RTCB, SASS6, YWHAG, MUC5B, GK, CRYZ, STS, RAB25, KRT27, RPL38, KRT77, SNRNP200, HNMT, RAB1B, ARHGEF40, SAR1A, NIPSNAP1, CTNNA1, WDR1, AHCYL1, GIGYF1, BLOC1S2, ITGAV, SF3B6, CDSN, RPL10, PMVK, PDIA4, ACADM, LARP1, LSM14A, LCN2, SYAP1, CALR, SNX2, LUC7L, SUGP2, MYO6, SYMPK, UBQLN1, NEDD4L, ACSS3, COPB1, EEF1B2, GSPT1, UBE2V1, PRSS1, NAP1L1, PUS1, TMEM205, TMEM106B, SF3B4, ATG3, FGB, OTUB1, FABP1, EZR, SSR3, PRRC2B, GARS1, EIF2S1, C1QBP, MRPL40, BRIX1, S100P, FKBP8, GSDMA, CROCC2, SHTN1, TMED10, AFDN, RPSA, LCN1, PSMD14, PLEC, RPLP1, PALLD, LRCH3, SARS1, AGT, PLOD1, DMBT1, VIRMA, MAOB, KRT33B, LRRC47, GDI2, RPS11, SLC1A5, MPST, KRT74, SEPTIN7, DDX23, NUCB2, PRKRA, TRA2B, TMEM167A, S100A11, CPSF3, MRPL16, HACL2, RPL15, STOML2, KPNB1, PLA2G4E, RANGAP1, RPL6, TMEM43, SLIRP, TMX1, LSM4, LDHB, KRT33A, RABGAP1L, IL36G, PRRC2A, BPIFA2, ARF6, TMEM214, IGF2BP1, ABCF1, RPL21, LETM1, PUM1, RBM4, JAGN1, EIF4E, ALKBH8, ALDH3A2, SBSN, CERS2, PLAA, EVX2, ZC3HAV1L, DHX16, TWNK, AGFG1, RNASE7, GAPDH, BZW2, SLC3A2, ACAT1, PSMA5, RPS8, STT3A, PRDX2, ALB, SACK1H, ERLIN2, SERPINA3, AIMP1, CSDE1, TFAM, IDI1, A1CF, DMKN, FAHD1, XYLB, KRT5, RAB3B, FLII, DYNLT1, WDR77, ASNS, LDHA, H1-4, ENAH, DEK, YWHAE, EEF1D, KIF5B, WNT1, NAP1L4, NSF, CYCS, OLA1, DDB1, TMSB10, UNC45A, RCN2, DYNC1H1, PCBP3, QKI, SLC25A6, TGM3, PSMG1, CRELD2, CDK5RAP3, TPM4, SNRNP40, PSMD13, MDH1, RDH11, RPL7, DNAJA1, ANXA1, SLC25A11, GFM1, KRT6C, SNRPD2, YBX1, RBM39, AZGP1, PIP, LSM3, DHX29, NLE1, TAF15, TMEM165, PRPF38A, ADSS2, TALDO1, CSE1L, CTTN, ACAT2, PGM1, ELOF1, SLC25A13, RNF214, VAC14, SRI, KRT23, RBM26, PPIL3, MACF1, YWHAB, NPC2, GART, AHCY, KPNA2, ANXA7, SCCPDH, NCBP1, XRCC6, RANBP2, LSM6, RAB18, SCGB1D2, NARS1, KRT75, CYP51A1, ACTG1, EIF4H, TMEM109, CST1, LPP, RPS9, NHERF1, SUMO2, RPS6KA3, DYNLRB1, CLIP1, HAT1, PABPC4, HDGF, FEN1, KNG1, NPM3, DUSP3, IFT25, TUBAL3, ZW10, PREP, SPRR1B, SERPINA1, SACM1L, RBM14, MAP1B, ARAP1, ACTN3, DDX39A, STEAP4, ARHGAP1, PAICS, AAAS, SERBP1, USO1, MYH10, CBR1, CLIP2, KHSRP, DCD, H1-2, EXOC1, AP2A2, SAFB, POLDIP2, PARP1, DTX3L, CRYAB, CP, FLG2, CTNNB1, LBR, KEAP1, EIF3H, ST13, SNX5, ALAD, LHFPL2, LY6G6C, SEC31A, SRSF2, CBX5, CCT4, CELF1, PSMA4, MCM6, RPS13, HACD2, WDR35, PSMC1, RBMXL2, FSCN1, WARS1, IDE, NNT, LSM12, SCAMP3, DPP3, PCCB, NADK2, CARM1, TRIM28, EIF4A3, SRRM2, CCDC86, QPCT, HINT1, PLS3, APEH, PRR4, S100A10, FNDC3A, ACTN1, DNAJC9, CPSF6, RPL19, ENO3, TM9SF4, TTLL12, MYH2, CTPS1, MYO1B, QARS1, PRPF3, TNS1, APOD, ANXA11, NUCLEOLIN, BPIFA1, HMGN1, CMPK1, SNTB1, BRPF1, ROCK1, RRBP1, SND1, CTSG, PYGM, SNRPA1, ATP1A1, PPP1CC, TBCB, HUWE1, NME2, RRP12, ZC3H7A, RPS27L, FH, HSPA9, KRT38, MIA3, SLC67A1, TF, YTHDF2, EML4, VDAC2, DCXR, EIF2B4, ATXN2L, SART3, EPHX3, NCKAP1, TIAL1, DHRS7, LGALSL, RPS17, VTN, DSC1, TCOF1, HPX, KRT80, NAPG, MYH4, AGL, H1-1, PDPR, RPL11, IGF2BP2, AGFG2, EGFR, SUGT1, U2AF2, OSBPL11, AHSA1, LSG1, PDHA1, SART1, KIF1C, ETFA, MGST2, KDM2A, PSAPL1, CNOT3, NONO, HSDL2, HACD3, PPIG, AK2, MTCH1, HGS, MAT2A, SEPTIN10, CPNE9, GRSF1, RPL29, STT3B, MT-ATP6, HEXB, NSFL1C, HIGD1A, PITPNB, SLC16A1, CACYBP, DERL2, PON2, CALML5, KNDC1, TXNDC17, PGAM4, CDA, COMT, TCERG1, PDCD10, MSI1, KRT7, ZMPSTE24, HSP90AA1, RAB13, KRT25, ATP5PO, PRRC2C, IST1, VPS4B, NCAPD2, KRT16, HP1BP3, HNRNPUL1, DSG2, LARP4, GNL3, SPRR2A, CCNK, SPRR2F, PIK3CG, TBCA, ALDH7A1, SNX9, PABPC1, PRDX6, LCLAT1, ANXA4, DDX3X, TPI1, PDIA3, NDUFB5, CREG1, COPG1, KRT72, FAU, COPE, TRIM56, SKIC2, ELAVL1, TRUB1, CSTB, UACA, RPS5, GBE1, KRT34, TMED5, SEC24C, TPT1, UPF3B, TXN2, TUBB8B, DYNLL1, PSMA7, XRCC5, ATP2B1, UQCRC2, TTC34, SLC25A10, HSPBP1, RPS4X, LMAN1, PAFAH1B1, AGMO, S100A2, MAPRE1, KRT1, CRKL, DSTN, AP1S1, UBE2O, IQGAP2, MAP3K20, CNOT2, CCNB1, TOP1, RPN1, SRP14, CTNND1, FAM120A, SPTBN2, CBX3, KRT86, LSM7, KHDRBS1, NDUFV2, CCT8, HSD17B11, NUP107, PTGR1, SSBP1, SERPINB5, RANBP1, MAGEB2, COPZ1, AP3M1, CALCOCO2, CTSC, SPTBN1, DSG1, SCAF4, IL36RN, YWHAZ, DNM2, MBOAT7, SLC7A5, EIF3C, TNS3, BPIFB1, CAPN1, CAPZA2, OXSR1, TECR, OAS3, H2BC18, UBE2L3, RAB5C, KRT13, LASP1, TMEM33, PCYOX1, MCM2, ATP6V0D1, PPP1CA, IMPA1, ZNF638, UPF1, FASN, MOGS, TXNDC5, PSMA1, TOMM40, NCAPH, STAM, IGF2R, TUBB4B, SYPL1, TMX2, RBMX, SEC22B, UQCRC1, CDV3, KRT2, GMPS, SUPT5H, RASAL3, H3C1, RPL23, RPS15, MCM4, GM2A, RUVBL2, AIP, GPI, KRT31, PC, ATL3, SERPINB7, ALDH2, SRP72, NCCRP1, RPS27A, SPRR2D, NUFIP2, PFKM, EIF3J, SF3B3, ACAA2, TUBB6, ME1, DOCK7, RPL18A, ARL1, DAZAP1, MATR3, KRT6B, TMOD3, RPL31, LAMB4, SORBS3, CDK1, RPL8, BCAS2, ANP32E, UBA1, ASCC3, RO60, RPLP0, EXOC8, GLUD1, STOM, CRMP1, IMPA2, MLEC, TYMP, FASTKD2, BCLAF1, CAMSAP2, NDUFA11, SKIC3, KRT79, PDCD5, PRPF40A, CPNE3, LACRT, GLUL, FLNA, LIMS1, TMED2, SPCS2, ARAF, ALYREF, NCOA5, CLIC1, RUVBL1, RBMS1, TDRD3, HNRNPDL, PRMT1, ELMOD2, MT-ND4, COG2, KIF13B, HMOX1, ACO2, MT-ND1, SRP9, CAND1, RRM1, PNN, SKIC8, ARF4, PRKACA, S100A9, NOLC1, KRT71, ILF3, AP1B1, FXR2, ALOX15B, NPR2, PYCR1, CCT6A, PPFIA1, SEPTIN9, LSM14B, LAMP1, TOP3B, MTDH, ATP6V1E1, DEGS1, KPLCE, EIF6, FERMT2, PSMD11, ACLY, YTHDC2, SPTLC1, PRMT3, RPS26, LGALS3BP, ALDH9A1, P4HB, PSMD3, SNRPD3, PPP1R12A, AARS2, NUGGC, CNOT4, HADHA, CNOT12, USP10, PTBP3, ZNF598, LMNB1, IVL, ATP5F1C, RNH1, EXOSC9, SEC61B, RDX, MKRN2, GPD2, AFG3L2, BOLA3, SMARCC2, RPL22, HMGCS1, RCC2, PAWR, ADAR, ANXA3, KRT35, CAMK2D, NAMPT, MED19, FUBP1, AKAP1, VCL, SH3RF3, TM9SF1, ABCE1, SFN, PTPN23, HNRNPAB, CNBP, FNDC3B, BTF3, DNAJA3, TLN1, SLC75A1, HCFC1, SUCLA2, ACADSB, RSL1D1, SERPINA12, PSMB1, NCAPG, ELOVL5, SLC25A3, RPL36A, PICALM, OSBPL9, PSMD8, KRT32, AMY1A, RSU1, TWF1, RPS16, YARS2, ACTN2, DERL1, PHB2, YLPM1, CIAPIN1, PLBD1, PSMB7, ANXA6, IGF2BP3, WTAP, POTEE, SF3B2, EPB41L2, SCGB2A2, HNRNPL, CHORDC1, ERP29, CKMT1A, FASTKD4, DUSP9, EIF4G2, LTA4H, LONP1, TIA1, VAPB, ATXN10, MADD, ALOXE3, DPYSL2, LYZ, NOL11, TACC3, SEC23B, ERH, EIF4A1, ATP5F1B, DECR1, FXR1, HMGN2, THRAP3, RPL7A, FLG, ATXN2, CANX, SF3A3, PPFIA4, YTHDF1, DLAT, MOV10, DHX9, SCGB2A1, NAA25, CDK2, PSMA6, PSPC1, CSNK1A1, PRXL2A, H4C1, HSPH1, TMEM39A, FAS, NAT10, NUBPL, PDLIM1, HBA1, CLASP2, RBBP4, VSIG8, ARPC3, COX7A2, NIT2, SAFB2, ACOT7, DNAJB11, USP5, TBK1, HNRNPA1L2, PMPCB, CYB561D2, MARS1, RAB21, HNRNPU, CDC5L, EXOSC10, BZW1, YWHAH, SF3A1, SOD2, PCBP1, RPL35, PLD3, PSAP, UBAP2L, RBM3, NUP214, RPS3A, GPNMB, RPL23A, CKM, CCT3, PDHB, TFRC, UFM1, DAD1, POM121L2, CPNE1, PABPN1, PAFAH1B2, CEP170, PKM, UTRN, SEC11A, IPO7, CNOT1, VAT1, EBNA1BP2, VIL1, GSN, CEPT1, TDRD15, RPS10, RPS12, ASAH1, TXLNG, CSTF3, HSPA5, TM9SF2, STAU2, HNRNPH1, NUP133, XRN2, DBI, GAPVD1, CLTA, USP14, ZNF326, MYH1, POF1B, SAP18, MAPK1, NEU2, ARPC2, PDLIM5, TES, HNRNPC, PA2G4, KIF2A, ADGRG4, LSM5, WNK1, TBL3, HBB, GYS1, SSB, PYGL, TMED9, ZCCHC3, FADS1, RPL37A, PUM2, RTN4, UBE2N, NUP93, VPS4A, HSPD1, DERPC, DHX36, PPP1CB, BUB3, PGK1, ABHD10, KRT76, ASPH, KIAA1586, HLA-DRA, HSPE1, UGDH, SMR3B, SMG5, KRT15, HSP90AB1, RPL36AL, AGMAT, A2M, MAP1S, RALY, HMGA1
Column: pr3c00506_si_003.xlsx-S_RNA_vs_Scr_8H-Gene

Genes (2000): MAL2, IDH1, EXOSC10, TMSB10, RPS4X, PDCD6IP, MUC5B, EGLN1, MPST, PRDX2, COL1A1, HDAC2, VTA1, PSMD2, BPIFB2, DIS3, S100A7, RPS27L, NUP210, PRPF38A, RDX, CRMP1, RPS28, ELOVL1, CCT7, PSMA7, DLST, MLEC, SNRNP70, PRKD3, TBCB, SRSF2, CASK, EIF4A3, TBCA, TUBB4B, ARIH1, PDLIM1, LYZ, RBM14, MTPN, SFPQ, SERPINB2, DDOST, FADS2, SEC22B, GDI1, ETFA, CRKL, ATAD3A, ADD1, KRT80, RANBP2, VPS26A, GLUL, ATP2B1, RPS15, PMVK, S100A14, KRT16, NPEPPS, NLE1, FDFT1, CPA4, TRMT10C, NDC1, TF, STEAP4, CTSH, SCYL1, FNDC3B, BTF3, SPTAN1, AFDN, AGFG1, ACOT9, FABP5, CDC5L, IARS2, LRRC59, QPCT, AGFG2, CTSD, DMKN, BPNT1, SMARCC2, MYL6, PICALM, KRT5, ACTN3, MEX3A, PSAPL1, CAPZB, AP3B1, SEH1L, CTSA, GSPT1, CPNE2, CHERP, LUC7L2, MMS19, S100P, PRKAR1A, SEPTIN11, VAPA, SPTBN2, RCC1, TJP2, CRYZ, ATP1B3, FKBP1A, RPSA, YTHDF1, RAB8B, ILF2, PRMT3, AHCYL2, PPP2R1A, SLC35B2, ARHGEF1, EIF3D, PPIL3, PPIF, BOLA3, VPS16, KRT73, OSBPL11, RPL26, GOT2, FASTKD2, BPIFA2, NEU2, CNBP, GSR, MED19, COX5A, VAC14, USP5, DCTN4, TM9SF1, PDXDC1, RPS8, SLTM, NADK2, GPD2, RPL13A, EBP, ERP29, RBM8A, COMT, ACP3, ASAH1, BPIFA1, DMBT1, SERPINB3, MPO, GDI2, MYH4, EIF3I, RC3H2, TNS1, RPL12, ACADM, HNRNPAB, PKP2, PHLDB2, GART, SLC37A4, A2M, PSMG1, PRPF3, TM9SF2, ATP5F1C, CDK5RAP3, TSFM, XRCC6, GSTP1, MSI1, IVL, EIF3F, KRT4, KRT71, PA2G4, DHCR7, CATSPERD, HMGA2, PLA2G4E, EIF4G2, FKBP3, PCK2, EIF2B4, PKM, CSTA, PGAM4, NAPA, YWHAB, TMED2, RPL30, UBA1, TMEM263, RPL31, UBE2K, TM9SF3, SUMO2, POF1B, KRT83, PSMA3, HINT2, WNT1, IMPDH2, TRUB1, PRKACA, RPL32, HAL, SORBS3, AIMP1, PTGR1, FLNC, LDHC, H1-1, KRT6A, MYH14, PRP4K, NRAP, DDX18, MYDGF, CWC15, TES, KIAA1586, CROCC2, TXN, PRDX3, PPP1CC, PSMD12, SELENBP1, HBS1L, HNRNPK, BCLAF1, TDRD15, HBA1, DKC1, ACADVL, ZG16B, CSE1L, VDAC2, HNRNPUL1, AGO1, ATP5PB, EIF3G, ATP6V0D1, DSG1, FAM120A, PSMA5, RNH1, NUMA1, KRT28, EIF4B, RPS5, DHX29, PHB1, SCD, SRI, A1CF, CAP2, GEMIN5, FLG, CKM, MTCH1, NIT2, CCNK, PWP2, RPL19, ABCF1, PIGR, BSG, XRCC5, DUSP14, ELAVL1, LMNB1, SF3B6, EPPK1, ALDH9A1, DYNC1H1, SMG7, EXOSC3, MAOB, DPP3, SSRP1, FH, RBM12, ACAA1, SLC3A2, DHX16, SORD, MAST4, ATP2A2, TUBB2A, SLC16A1, TKT, CAT, SPCS2, STT3B, APOBEC3F, PYGB, ALOX12B, IMPA1, EPHX3, RPS27A, KRT15, PSMA1, RPS14, KRT75, RPL7A, RAB2A, RARS1, SUPT16H, CSPP1, S100A9, CAPG, FERMT2, WNK1, SRRT, TMPO, CSNK1A1, LRRFIP2, GANAB, CNOT3, SPTBN1, KEAP1, FXR2, GYS1, TMEM214, PCCB, CAD, ACIN1, ESYT1, DDX27, AP1M1, SNRPF, GNL3, SURF4, KRT34, LHFPL2, ALDH7A1, MTREX, POR, AHNAK, EIF2A, GSS, PTDSS1, PIP, MSMO1, ALDH18A1, NSUN2, PAFAH1B1, NASP, ESD, ASCC3, NSF, NUCLEOLIN, CAPZA1, FBLL1, NME2, PURB, KHSRP, TUBB, PRSS3, AGR2, PHGDH, ARCN1, PNMA3, RPL35A, KPNA3, DNAJA1, ATP13A3, ANXA11, ACAT2, RNMT, SNRPB, SMR3B, TXNDC17, HNRNPA0, PTGES3, KDM2A, CYB561D2, GDPD3, CTSV, OTUB1, SHROOM4, UQCR10, ZC3HAV1L, CDC42, UBE2N, DHX15, GFPT1, FKBP11, CCT5, HEXB, KRT86, VCP, H2BC18, NUBPL, LASP1, ACP7, SYAP1, SKIC3, CALD1, LTA4H, DDX20, CENPE, ACAT1, COPZ1, KRT33B, ZC3H18, TRAP1, FARSB, M6PR, HNRNPF, PRRC2B, CANX, CCAR2, ARF6, PIR, DSC1, S100A11, EIF6, CEP170, SNRPA, OSTC, AP3M1, PSMC6, TPR, URB1, ISL1, CAPN7, PSMD13, BOLA2, ANXA5, NFX1, NSDHL, NDUFA8, UTRN, APPL1, ACSF2, CTNND1, SUCLG1, SUPT5H, NAT10, SERPINB12, ADGRG4, ARPC2, ACAP2, SRSF4, TPP1, RPL7, WDR77, SSBP1, PSMB6, PKP3, SRP68, XPOT, PDHA1, LSM5, ACTR1A, OPRPN, SHTN1, GSPT2, SFXN1, SLC7A5, MSI2, SPRR2A, IFT25, SEPTIN9, KRT25, DDX39A, PABPC1, CST5, RTRAF, AGMO, DTD1, MAP1S, SCFD1, RAB7A, ZC3HAV1, HRNR, NUP35, GDA, UBR4, PUF60, TXNL1, CORO1B, ACP1, CS, CAGE1, TXLNG, RPL28, NCKAP5L, KRT13, OSBPL9, RAB1B, CHCHD3, NUP214, PGM1, HSD17B10, CNOT12, VWA8, S100A16, SRSF11, GMFB, DIAPH1, PTCD3, CLPX, NLRX1, USP14, RPL4, CMAS, POLDIP2, USP24, RPL37A, TRIM56, CALML3, H1-0, RPS17, PSMD10, SRSF9, DCTN3, DERPC, TCHH, GC, RACK1, LBR, EIF3M, CHMP4B, HDGF, GOLGA4, PELO, SLC67A1, FBL, VTN, PHB2, ETFB, DSP, LSM3, TCOF1, PAIP1, DDX39B, B2M, TST, NUCB2, PLIN2, PURA, AFAP1L1, CPSF4, EIF3L, GNB2, PARP14, MYO18A, UBXN4, PYGL, EIF3K, HMOX1, HACD2, YBX3, UQCRC1, EPS15L1, CRYAB, RANGAP1, FUBP3, PHPT1, DECR1, ANKRD17, S100A10, CCNB1, GLO1, CCT6A, HBB, SCCPDH, CNN3, MCCC1, PPP3CA, DOCK8, MTHFD1L, SMC1A, SAR1A, H1-2, LRRC40, TDRD3, SRSF1, PALLD, ASNS, JAGN1, RPL15, UPF3B, YWHAG, KRT1, SERBP1, NAGK, FLNA, LARP4B, PRDX4, RPS9, ECHS1, PCMT1, LIN28B, DBI, RPS27, PSMD5, SPATS2L, MIF, PSMC4, ACTN2, SPRR2G, LSM6, JUP, PLG, PFKM, SERPINA3, DHRS7, HLA-DRA, NHERF1, ZC3H7B, RPLP2, DDX1, NDUFA13, ERC1, G6PD, LARS1, CIP2A, SLC25A10, KPNA2, RBM47, PAWR, LGALS7, UGDH, RBBP4, KHDRBS1, DCP2, SLPI, TOP1, KRT10, CASP14, PNN, CIAPIN1, SRSF3, SRC, SUPV3L1, IDI1, LCLAT1, GPI, ADH5, ALDH1A1, ZYX, ATXN2, SERPINA12, SART1, EEF2, EZR, IGF2BP3, ALOXE3, SMG6, DCTN1, YIF1A, TYMP, MATR3, EIF4G3, HSD17B4, TOMM34, RANBP1, RBM3, FXR1, RBM39, KRT3, ATP6V0A1, SEC14L1, SNRNP200, DHH, IGF2R, SPINK5, PACSIN2, GSN, DARS1, ELMOD2, EIF3A, ATP5MG, AGL, SERPINB5, TIAL1, HYOU1, SKIC2, TXLNA, MTAP, HSPBP1, NAPG, CACYBP, H1-3, PRMT1, EDC4, STOM, KLK6, VKORC1, PDCD11, UPF2, SEC31A, UBXN1, GLS, ELP3, RPL36AL, CKAP4, GLRX3, MRPL40, ATXN10, CST1, KRT82, FLNB, LSM14A, GGCT, DBN1, EI24, GALK1, CP, PSMD6, TFCP2, SUB1, NUP155, IQGAP2, IMMT, CCDC158, PAFAH1B2, DCXR, THOC6, TMEM147, CTSG, BUB3, HEPHL1, GEMIN4, NEDD8, VIL1, PKN2, H1-5, KNG1, NUDT21, FASN, LGALSL, DUSP9, KLC2, KRT36, ATP6V1B2, CTTN, CLIC1, KLHDC8A, ALDH1B1, SERPINB7, NONO, RPA1, KRT6B, OTUD4, LPCAT3, CKB, ERGIC2, CKMT1A, ABCF2, EIF2S2, PFN1, EIF4A2, RAB32, MCM3, HP, SRRM2, HSPA9, KRT14, NAP1L4, ARHGAP35, RBBP7, CREG1, ENAH, TNPO3, TSLIG3A, TUT7, DDB1, TTC34, SCGB1D2, RNPS1, VARS1, CDC37, ACAA2, SON, TPRG1, AHCY, CYC1, LCN1, ATP5F1A, OXSR1, NCAPH, KIF21A, HNRNPA1L2, AIFM1, EIF3H, C3, ACTA1, LUC7L, SHMT2, CBX5, HSPA8, MCM7, RPS2, KRT39, TUBA1C, CARM1, APEX1, TMPPE, SSR3, PRRC2C, MADD, RPL23, FGA, MYH10, OSBP, FAHD1, PRPF8, PON2, MGST1, HMGA1, STMN1, UBE2V1, ABCE1, TM9SF4, PMM2, ECI1, RAB6A, WARS1, AP2B1, MDH2, PPA1, THOC2, TLN1, FEN1, RHBDD2, G3BP2, ADAR, DNAJA2, SAFB, MYH9, MBOAT7, COL1A2, SCGB1D1, RAB3B, DERL2, MAPRE1, STS, AHSG, G6PC3, HMGN1, TPI1, DCP1A, RDH11, PTPN23, GPNMB, ADIPOQ, RPS19, CDV3, AK2, BZW2, BRPF1, VPS13C, EFL1, XPO1, LGALS3, LGALS3BP, LRRC47, CRB1, ALOX15B, HNRNPH1, MACROH2A1, SARNP, PNPT1, TRIM25, UCHL1, PCCA, SART3, CFAP73, ATP1A1, CTPS2, TMEM43, CKAP2, HNRNPDL, CSTF1, HSPB1, CAMK2D, ACLY, RBM4, SAP18, SNRPD1, TRIM28, HNRNPH2, SF1, CNOT9, TRIM26, PLEC, PATL1, API5, NUP93, CASC3, ARPC1B, LMAN1, LUC7L3, PCYOX1, QARS1, PRDX1, TTLL12, PTPN11, RRBP1, IL36G, IDE, DHX36, GIGYF2, SAFB2, MT-ATP6, NOP58, SLC75A1, SLC25A3, LIN7C, FADS1, ATP5F1B, EEF1D, DDX47, CARHSP1, XRN2, RPL11, GRWD1, NCOA5, METAP2, RBM26, DAD1, HDAC6, CPSF2, DDX42, MYO1B, AZGP1, KPLCE, RNASE7, POLDIP3, DNAJC9, UQCRC2, SOD1, GLOD4, C1QBP, HNRNPH3, USP39, SEC61A1, ABHD10, PPP1CA, CAMSAP3, RPL8, PPP1R12A, APMAP, DHCR24, PABPC1L2A, TECR, STAU2, AGPS, DTX3L, RPS3, PARK7, TMED5, RAB18, YARS2, HIGD1A, EIF4G1, NUP133, NARS1, TMEM109, RO60, HMGB1, ENO1, QKI, RPN1, AGO2, NUP160, CAPN1, AP2A1, ARHGDIA, MKRN2, RAB27A, SELENOI, PAICS, LARP4, DHX9, WDR35, RAC1, LSM4, AAMP, MCM4, RPLP0, YWHAZ, CRELD2, RAB5C, RPS29, SCAF4, GGH, SF3B4, GFM1, SUGP2, PSMC2, MCRIP1, TARDBP, HELZ2, IARS1, DHX30, UFM1, SEC24C, MPDU1, EMG1, ENO3, DSTN, MGST2, KRT27, ACTBL2, RPS15A, DBNL, ACTN1, ERAP1, CELF1, IGF2BP1, FLII, DYNLL1, RBM25, U2SURP, RAB3GAP1, TANGO6, PCBP2, SFN, CSTF2, SESN2, PDLIM5, XYLB, RPS11, MYL11, ANXA1, SSR4, HSPD1, PRKRA, NUP107, ZNF207, USO1, HELZ, CAPZA2, SRPRB, TTR, SRRM1, NDRG2, TMEM165, PNP, KRT7, MT-CO2, WTAP, EIF4H, MARS1, PUM2, TNPO1, PPHLN1, ETF1, TPP2, NAA25, LYPLA1, RPS21, EGFR, SPCS3, DHX57, TGM2, CCT8, RASAL3, FUBP1, FGB, EBNA1BP2, SPTLC1, DYNLRB1, TAX1BP1, HGS, ACSL3, KRT23, YARS1, COPB1, KRT2, PPIH, COX5B, NME1, SACK1H, GTPBP1, SH3GL1, NSFL1C, U2AF2, AKR1C1, SSR1, TRIP10, PITPNB, TAF15, SUCLA2, FARSA, TMED7, SRSF5, MAP4, TRIM71, PPFIA4, CTNNA1, GBE1, HNRNPD, PIK3CG, TRA2A, DSC3, PGD, RPL17, LDHB, DDX17, MYBBP1A, COPG2, G3BP1, ERH, AHCYL1, CPSF7, TWNK, RPS25, NUDT5, NCAPD2, CALR, RPL6, HADHA, CCDC86, EIF2S1, BLVRA, POTEE, EIF5A, ITGAV, MCM6, SRP9, PSMC1, AAAS, SEC16A, ATP13A1, LMNA, IDH3A, SNU13, RPS10, PSMC5, SLC2A1, SEC11A, PYCR2, LRPPRC, FN1, DEGS1, RAN, SEC23B, GSTO1, SNRPC, KRT76, IST1, RBM12B, DNAJB1, NOP56, NDUFS1, SEC63, MCM5, TXNRD1, ROCK2, SERPINB1, RPS18, PRDX6, VPS4A, RPS13, SASS6, LPP, COG2, AKAP1, RUVBL1, STAM, RUVBL2, TFAM, ALAD, NDUFB5, LMAN2, CLTA, AP2A2, TBL3, KIF5C, CARS1, CNDP2, CHORDC1, IPO7, RPL24, CDK2, NOLC1, BRIX1, TOP3A, LETM1, ATP5PO, PRR4, PLEKHA5, PSMB7, TMEM33, SPATS2, MTDH, ACTG1, AP1G1, HNRNPR, L3MBTL3, TLN2, UBE2L3, RRP12, PFDN2, CBX3, MAGEB2, CAST, AIG1, GARS1, SNX9, PCM1, TNS3, GAPVD1, PRPH, CALML5, GLUD1, ELOVL5, CYGB, PSMB4, EHD1, PRPF6, OAS3, DNAJC7, LSM2, SMG1, AP1B1, THRAP3, HLA-A, TRA2B, RBMXL2, RAB1A, HMGN2, KRT38, SERPINA1, RPL18A, CPSF3, PYCR1, PSMA6, MT-ND5, H2AC21, MT-ND4, NIPSNAP1, AIMP2, DOCK7, SYMPK, CFL1, RPL21, RPL27, SDR9C7, HNRNPC, DERL1, TMEM106B, KRT32, UPF1, RSL1D1, TMEM205, FASTKD4, FKBP4, RPS26, ARPC4, ST13, IPO4, SRSF7, AP3D1, LAMB4, SGCE, HCFC1, FGG, RPL22, COPE, TRIM29, ARHGAP1, TOP3B, CNOT1, APOB, APRT, SF3B3, PSMD14, ILF3, DDX6, WBP11, UBQLN1, RPL35, SLC25A11, ALYREF, CDA, LSG1, PDIA6, UBE2O, PPIG, RAB10, GOLT1B, CAP1, PSMD11, PEG10, ACTN4, ARHGAP5, PDHB, PPFIA1, HSDL2, RAB21, PLOD1, LRRC15, FABP1, RCC2, AHSA1, ELP1, ECH1, PMPCB, DNMT1, TMED9, COX4I1, NDUFA11, AFG3L2, TAGLN2, STAU1, PSMB3, FNDC3A, OSBPL8, LNPK, MVK, ELOF1, SETD3, LCN2, KIF2A, PSMD3, EIF1AX, PTBP3, PSMB1, PRXL2A, RAB43, PABPN1, H3C1, POM121L2, HSP90AB1, GBF1, AARS2, PLAA, WDR1, RDH12, EEF1B2, EIF3J, NCKAP1, TCP1, VAT1, RPS7, RPS16, SEPTIN10, NCBP1, VIRMA, SAMM50, RNF214, HNRNPL, TOP2A, KRT18, KPRP, PARP9, TMX2, CLUH, YTHDF2, CORO1A, LIMS1, ACTB, LORICRIN, CLIP1, SPRR2D, GBA1, PCBP1, PTK2, HSPE1, ADSS2, CIT, ADSL, BLOC1S2, RTCB, RRM1, GNB1, HMGCS1, CMPK1, CDHR3, HMGB2, ASPH, EEF1E1, CYP51A1, KPNB1, HECTD1, PLCG1, PZP, PUS1, AKR1C3, EEF1A1, MAP1B, ZW10, GSDMA, SERPINA9, JCHAIN, CTSC, ZNF326, TPM3, PMPCA, IGF2BP2, FOCAD, SOD2, TGM3, KRT8, KIF1C, DDX5, YIPF5, DCD, MED14, RPL29, VPS35, NUP205, CDSN, FKBP8, SF3B2, SMC2, CSTB, KRT74, RPS6, GRSF1, CBR1, H1-10, DDX46, CKAP5, PDE4DIP, AGT, TUBB8B, S100A2, A2ML1, PTPRA, PEBP1, STRN3, PDLIM7, MYO6, PIGU, SMARCC1, CPOX, MOV10, KRT6C, SMU1, HADHB, MACF1, TMOD3, PRPF40A, EIF3B, AKR1C2, HSPH1, SCGB2A1, CRABP2, APOD, MRPL2, KIF5B, KRT85, BZW1, PDCD6, UACA, RAD50, EIF5, ALB, PREP, KRT77, DYNC1I2, LAMC1, GNG12, NMT1, ATP12A, GMPS, HM13, PPIB, CEP131, TPM4, SQSTM1, ECM1, STRAP, PKP1, RPL27A, DNAJB11, RPL13, LMO7, ERLIN2, CLASP2, ATP6V1E1, ROCK1, PSMF1, MTCH2, ANKHD1, TBL2, TACC3, MDH1, TGM5, HSPA5, EIF3E, NDUFS3, HSP90B1, RAB13, EIF3C, H4C1, FDPS, ATP6V1A, MBNL1, PDPR, TUBB3, CAPRIN1, ANKRD52, EIF4E, DDX3X, STOML2, CCT4, ABCD3, YLPM1, DDX21, SPRR2F, ALDH3A2, TUFM, ARPC5, KRT81, SLC25A6, PABPC4, AMY1A, ARPC1A, DYNC1LI1, NOB1, RPS3A, CNOT2, SNRPE, HAT1, CALB1, ARF4, LTF, TOMM40, LONP1, ACTC1, CSK, RHOA, PSAT1, DRG1, FAU, NNT, HNRNPU, VDAC3, SND1, ANXA7, SNRNP40, PPP1CB, KLK7, YBX1, PRDX5, ALDH2, KRT84, ANXA3, TWF1, EPRS1, SLC39A14, ACACA, IQGAP1, TFG, VAPB, IL36RN, ARAF, SNRPD3, PCNA, SRP72, CLINT1, FIP1L1, NQO1, NUFIP2, ALKBH8, CSTF3, GOLGB1, EIF2AK2, ZMPSTE24, SNTB1, S100A8, SNRPA1, YWHAE, SSB, GTF2I, NCCRP1, PREB, SF3B1, AP1S1, DPYSL2, CTNNB1, SMARCE1, ANXA6, SPRR1B, HNRNPM, STAM2, CERS2, CIRBP, VDAC1, HDLBP, TIMM44, LRCH3, EXOC1, HUWE1, ATL3, ATXN2L, LAP3, SLC16A3, AKAP8L, KRT35, SCGB2A2, LAMP1, SMG5, KARS1, KRT72, DCTN2, PSMB2, RPL38, PUM1, ZNF638, NACA, SF3A2, RABGAP1L, PRPS1, DEK, TGM1, ERP44, ARHGEF2, CLU, PAK2, AIP, UFL1, TUBAL3, UBE2M, TFRC, VPS36, TUBB6, VCL, CDH16, COX7A2, DDRGK1, ATG3, STAT1, SRPRA, EPB41L2, NOP2, ALDH1A3, KRT31, HPX, TRIP4, ATIC, KRT19, MYH6, HTT, PC, CST4, CDH2, SLIRP, KIF13B, TBK1, HACL2, PIN1, SF3A3, BLMH, RPL10A, TOPBP1, PFDN1, CEPT1, CPSF6, PSMC3, TRANK1, KRT78, DSG2, PRKDC, JPT2, SEC13, CORO1C, CTNNBL1, UNC45A, CDK1, PDCD10, LACRT, PRRC2A, CCDC9, SNX2, GAPDH, FAF2, FLG2, TMX1, ANXA2, TOLLIP, GK, GORASP2, TIA1, ACSL4, EDC3, DAZAP1, NAMPT, FCGBP, LSM14B, VASP, GRHPR, NCAPG, PGK1, HINT1, SMN1, CTSB, NPLOC4, LY6G6C, CSDE1, STX7, APOA1, CYB5R3, HNRNPUL2, ADISSP, ERO1A, ARFGAP2, TCERG1, GCN1, CCT3, CYFIP1, RPS6KA3, ELANE, MIA3, ANXA4, PRSS1, NPM1, KRT79, SEPTIN2, EML4, SBSN, AMPD2, EWSR1, BCAS2, OLA1, HSP90AA1, EFTUD2, TMEM39A, SLC1A5, PGAM1, CRISP3, ATP5ME, RPL9, NAP1L1, PSAP, SNX1, PPIA, HSD17B12, RBMS1, POLR2B, BCAP31, GM2A, SNRPB2, HP1BP3, VPS4B, DNM2, ARG2, RPLP1, UBAP2, PDIA4, CPNE9, YOD1, METAP1, EDF1, HSPA4, DMRT1, SRSF6, TMEM167A, SCAMP3, NEDD4L, COL6A3, TALDO1, HSPA4L, APEH, KLK10, RPL5, SUGT1, SF3A1, SEC24A, SEC61B, PSMB5, CCT2, SKIC8, BPIFB1, COPA, DDX23, ACTR3, NUTF2, SLC35E1, YWHAQ, EVPL, PSPC1, COPS3, TXNDC5, SRP14, SARS1, MAGOH, PTBP1, GIPC1, CST6, KRT9, ACOT7, ARAP1, AARS1, SOAT1, RPL10, USP9X, ALDOA, EIF4ENIF1, SMC4, RFT1, LSM12, RSU1, PTPN1, RPL23A, HARS1, YWHAH, CTPS1, DTYMK, LSM7, FAS, MAPK1, KRT24, DYNLT1, EIF4A1, SNX5, EIF5B, HNRNPA2B1, ISOC1, MCM2, MYL1, RPS12, TCAF1, OAT, ECPAS, SLC25A13, MAT2A, VBP1, DLAT, CLTC, DUSP3, SEMG1, SNW1, IPO5, KTN1, EEA1, LARP1, RALY, MOGS, RPL14, GLB1, NIN, ARG1, UBAP2L, SEC23A, RPS24, TREX2, LCP1, ARPC3, NPR2, GLG1, EIF1, NUGGC, PSMA2, RPL3, ZNFX1, SEC24D, STT3A, SLC25A5, EPS8L2, MT-ND1, IMPA2, ZC3H7A, MYH1, ACSS3, EVX2, U2AF1L4, COG3, ARL1, MYH2, CNN2, CENPV, H1-4, CYCS, TMED4, NPM3, AKR1A1, FSCN1, CALCOCO2, STIP1, MTTP, SH3RF3, SEPTIN7, RAB25, PDAP1, RPL36A, SPECC1L, XRN1, CST3, RTN4, CCS, ANP32E, ARHGEF40, TRMT112, MCCC2, RAB8A, YTHDC2, NXF1, PQBP1, SYPL1, TMED10, SNRPD2, COPG1, SERPINB4, TPT1, BKGD, DCP1B, COASY, GOT1, TRAM1, ME1, ACADSB, RPL18, CSRP1, VKORC1L1, PRPF19, PRMT5, PLBD1, TTF2, PLD3, GRK2, HNRNPA3, MRPL16, SMC3, DNAJA3, HACD3, SYNCRIP, RAB14, GRPEL1, NUMB, YTHDF3, ZNF598, CAND1, IDH2, ACTR2, SRSF10, NDUFV2, PARP1, KRT17, RPS20, EEF1G, FUS, CPNE1, NCEH1, CPNE3, NUDC, TUBA4A, RPS23, AGMAT, CGN, NOL11, PSMA4, PDCD5, MTHFD1, C8orf33, PHOX2B, PSMD1, RBMX, P4HB, COPB2, RCE1, NPC2, DNM1L, YIF1B, SACM1L, MARF1, ACO2, ASPRV1, ZCCHC3, SMS, EIF2S3, USP10, PSMD8, AK1, PDIA3, EXOC8, TJP1, RCN2, HNMT, FMR1, EXOSC9, KRT33A, DLD, MAP3K20, LDHA, HNRNPA1, RPN2, SERPINH1, PLS3, TXN2, ATP1B1, CORO7, HSD17B11
Column: pr3c00506_si_003.xlsx-N_RNA_vs_Scr_8H-Gene

Paper: PMC10804885 (part 2 of 5)
